Paper: PMC9492672 (part 25 of 35)
Gene lists read by software from the paper's tables and supplementary files (Rummagene). Names were converted to human gene symbols, whatever the organism studied; row order is not kept.

Column: 41467_2022_33140_MOESM5_ESM.xlsx-322320_3_data_set_6842449_rh6lh-NEU_Knn_m4
Caption: segregation, we identified pathways that are differentially weighted in each microglia subtype using gene module**2**  Supplementary Data 2
Genes (661): AAMP, ABCB6, ABCF3, ABHD11, ABHD17A, ACADVL, ACAT2, ACHE, ACTR1B, ACYP1, ADAMTSL2, ADAP2, ADGRV1, ADIRF, ADISSP, ADRA2C, AGA, AHDC1, AIFM2, AK1, AKAP12, ALDOC, ALG3, ALKBH7, AMDHD2, ANAPC11, ANAPC13, ANAPC2, AP1S2, AP2A1, APOD, APOE, APOLD1, ARF6, ARHGDIG, ARL6IP1, ARRDC1, ASB10, ASCL1, ATP5F1D, ATP5IF1, ATP6AP1, ATP6V0B, ATP6V0D1, ATP6V1G1, AUP1, B3GNT4, B3GNT8, B4GAT1, BARHL2, BCL3, BEX5, BRI3, BTBD17, BUD31, C18orf21, C19orf81, C1QTNF5, C1orf122, C1orf35, C7orf25, CA8, CALCA, CALHM3, CALM3, CAMK2N1, CAPNS1, CATSPERQ, CAVIN1, CAVIN3, CBLN1, CBY2, CCDC160, CCDC22, CCDC43, CCDC85B, CCER2, CCND3, CCNI, CCR10, CCT7, CD63, CD9, CDC14B, CDKN2C, CDT1, CEBPB, CEND1, CFL1, CGGBP1, CGREF1, CHCHD1, CHEK1, CHMP2A, CHMP2B, CHPF2, CHST2, CISD1, CISD3, CITED2, CLEC11A, CLRN2, CLU, CNPPD1, COA3, COL11A2, COL4A6, COMMD6, COPRS, COPZ2, COX4I2, COX5B, COX7A2, COX7B, COX8A, CPO, CRABP2, CREB3, CRYAB, CSNK2B, CST3, CST9L, CSTL1, CTSZ, CUTA, CWF19L2, CXXC5, CYB561D2, CYC1, CYP1B1, CYP26A1, CYP4F12, CYP4F22, DAPK3, DCTN3, DCXR, DDAH2, DDB1, DDR1, DDX18, DDX39A, DEDD, DEFB1, DGAT1, DHPS, DHRS1, DHRS7, DHX40, DIRAS1, DLL3, DNAJC4, DOHH, DPEP2, DPP7, DUSP1, DXO, DYNLL2, ECHS1, EDNRB, EEF2, EFHC1, EI24, EIF1, EIF1AD, EIF1B, EIF5A2, ELOF1, EMC6, EML3, EML4, ENDOU, ENKD1, ENTREP3, EPHB6, ERAS, ETFB, EXOSC4, F12, FABP5, FAM167A, FAM181B, FASLG, FAU, FBXL22, FEM1A, FGF17, FGFRL1, FIS1, FKBP2, FKBP4, FLII, FLOT1, FMC1, FNDC5, FRG1, FTL, FZD7, G0S2, G6PC3, GADD45A, GADD45G, GADD45GIP1, GALT, GBP1, GBP4, GCHFR, GDF11, GEMIN6, GFAP, GFY, GINS3, GJC1, GNGT2, GNL1, GNMT, GPATCH11, GPR162, GPR37L1, GSTM3, GSX2, GTF2B, GTF2H5, GTF3C6, GUK1, H2AC20, H2AC25, H2AZ1, HAGH, HAX1, HCFC1R1, HDDC3, HDHD2, HEMK1, HES1, HGFAC, HINT2, HLA-DMA, HMGB2, HMGN4, HMOX2, HNRNPA0, HNRNPF, HOMER3, HOOK3, HOXA2, HOXA4, HOXA5, HOXA7, HOXA9, HOXC8, HOXC9, HPCAL1, HRH1, HSBP1, HSD17B1, HSD17B8, HSPB6, HSPB7, HTR1A, HTRA2, HYI, ICAM3, ICMT, ID4, IDH3G, IER3, IFI27L2, IFI6, IFIT2, IGF2, IGFBP6, IL12B, IL18, IL2RB, IMPDH2, INTS2, IPO4, ISOC2, IZUMO4, JMJD4, KAT2A, KCNF1, KCNG2, KCNJ12, KDM6B, KEAP1, KGD4, KIAA1143, KLHDC3, KLHDC9, KLK10, KMT5C, KTN1, LAGE3, LAMTOR2, LCAT, LCMT1, LINGO3, LIPJ, LIPT2, LMF2, LRCH4, LRRC14, LRRC2, LRRC45, LRRC8A, LTBP4, LUC7L3, LY6E, LY6H, MAGIX, MAIP1, MAP1LC3A, MAP3K6, MAP9, MAPK6, MATCAP1, MCRS1, MDH2, MEA1, MED16, MED29, MESP2, METRNL, MEX3D, MFAP5, MIB1, MICOS13, MOGS, MOSPD3, MPC2, MPZL2, MRI1, MRM3, MRPL11, MRPL14, MRPL17, MRPL21, MRPL24, MRPL32, MRPL33, MRPL40, MRPL41, MRPL53, MRPL55, MRPS16, MRPS21, MRPS25, MRPS34, MRPS5, MST1R, MSTO1, MSX2, MTRFR, MUSTN1, MVP, MYC, MYL9, MYO15A, MYOM1, NACAD, NAGS, NCOR2, NDUFA12, NDUFA2, NDUFA6, NDUFB10, NDUFB11, NDUFB3, NDUFC1, NDUFS5, NDUFS6, NEU4, NEUROD1, NFATC4, NFKBIA, NICOL1, NIFK, NIT2, NKX2-2, NOTUM, NPRL2, NPY, NQO1, NRDE2, NT5C, NTHL1, NUCB2, NUDT18, NUDT2, NUPR2, OARD1, OAZ1, ORC1, OST4, OXLD1, P2RY1, P4HTM, PAFAH1B3, PAICS, PARD6A, PBDC1, PCED1A, PCK1, PCK2, PCNA, PCP2, PCP4, PCSK1N, PDCD7, PDIA2, PDLIM2, PDPN, PEX39, PFDN1, PFDN6, PFN1, PGAM2, PGBDF, PGCKA1, PGF, PGLS, PGLYRP2, PGM1, PHF1, PHPT1, PIGBOS1, PIGP, PITPNM1, PLEKHO1, PNKP, PNLIPRP3, PNMA1, PNPLA2, POLR1G, POLR2F, POP7, PPP1R16A, PPP1R17, PPP1R3B, PPP2R1A, PQBP1, PRDX1, PRDX2, PRDX6, PRELP, PRG4, PRKCG, PRMT1, PRNP, PROCA1, PRR7, PSD2, PSENEN, PSMA7, PSMB10, PSMB3, PSMB4, PSMB7, PSMC4, PSMC5, PSME1, PTGER2, PTGIR, PTH2, PTN, PTRHD1, PUF60, PURA, PVALB, PYCARD, RAB33A, RAB3A, RABAC1, RAC3, RACK1, RASD1, RASL11A, RASSF9, RBM8A, RBP4, RDH5, RECQL4, REX1BD, RFXANK, RGN, RHBDL1, RHOD, RIPK3, RNASE4, RNASEH2A, RNASEH2C, RNF113A, RNF152, RNF182, RPA3, RPL10A, RPL11, RPL18A, RPL23, RPL28, RPL35, RPL35A, RPL36AL, RPL38, RPL8, RPL9, RPLP0, RPLP1, RPLP2, RPRML, RPS11, RPS13, RPS15, RPS16, RPS23, RPS25, RPS28, RPS3, RPS5, RPS6KB2, RSPH1, RTF1, RTN1, RWDD1, S100A9, SAC3D1, SAT2, SCAF1, SCAND1, SCAP, SCN10A, SCRG1, SDHA, SEC62, SELENOH, SENP8, SERF2, SERPING1, SETD9, SFRP1, SFRP2, SGF29, SH2D3A, SH3BGRL3, SHARPIN, SHOX2, SIVA1, SIX6, SLC10A3, SLC16A1, SLC1A6, SLC22A8, SLC25A4, SLC25A6, SLC2A4, SLC37A4, SLC52A2, SLC6A13, SLPI, SMIM10L1, SMIM8, SNCG, SNU13, SOD1, SON, SOX11, SOX4, SPARC, SPCS1, SPEF1, SPP1, SPSB3, SRA1, SSB, SSR4, STARD5, STMN2, STUB1, STX4, SUV39H1, SWSAP1, TACC3, TAF10, TAF7, TALDO1, TBCB, TCN1, TECTB, TEKT4, THOC6, TIMM10, TIMM13, TIMM17A, TIMM8B, TM7SF2, TMA16, TMCO6, TMEM125, TMEM132A, TMEM134, TMEM145, TMEM147, TMEM202, TMEM242, TMEM54, TMEM60, TMEM70, TMEM72, TMEM74, TNNI3, TPGS1, TPI1, TPRN, TRA2B, TRAF4, TRAPPC1, TRAPPC2L, TRIM17, TRIM28, TRIM35, TRO, TRPT1, TSLIG3C, TSPAN4, TSPYL1, TSR3, TST, TSTD1, TUBB2B, TUFM, TXNL4A, TYRP1, U2SURP, UBB, UBL5, UQCC2, UQCC3, UQCRQ, UTP14A, VAMP1, VCP, VIM, VPS28, VWA1, WBP1, WIZ, XTBD1, ZBTB18, ZBTB7B, ZDHHC1, ZIC1, ZNF232, ZNF428, ZNF513, ZNF688, ZNF706, ZNF777, ZNF853, ZNHIT3, ZYX

Column: 41467_2022_33140_MOESM5_ESM.xlsx-322320_3_data_set_6842449_rh6lh-NEU_Knn_m5
Caption: segregation, we identified pathways that are differentially weighted in each microglia subtype using gene module**2**  Supplementary Data 2
Genes (756): A1CF, A3GALT2, AADAC, AAMDC, AASDHPPT, ABCG5, ABITRAM, ABO, ACAT1, ACOT8, ACP4, ACSM3, ACTA2, ADA, ADAM7, ADAMTS10, ADAMTS6, ADGB, ADRA1D, AEBP1, AGBL3, AGBL5, AHSG, AKAP14, AKR1B10, ALOX12, ALX3, AMELX, ANGPTL1, ANGPTL2, ANGPTL3, ANGPTL6, ANKRD35, ANKRD62, APOB, APOBEC2, AQP11, AQP5, ARHGAP36, ARHGAP8, ARL5A, ARPC1B, ARSH, ARSL, ART4, ASAH2, ASB16, ASB17, ASF1B, ASTE1, ATAD5, ATP10B, ATP10D, ATP13A5, ATP2A3, ATP2C2, ATP4A, ATP7B, AURKA, B3GALT9, BAG3, BARD1, BAZ1A, BCL2A1, BDH2, BNC1, BNC2, BOLL, C11orf65, C12orf56, C17orf78, C18orf54, C18orf63, C19orf67, C1orf141, C20orf144, C22orf15, C2orf78, C3orf49, C7orf57, C9, C9orf57, CA12, CA13, CABYR, CACNA2D4, CALHM1, CALML4, CAPN3, CARD11, CASP8, CASR, CATSPER3, CATSPERE, CCDC158, CCDC170, CCDC179, CCDC192, CCDC27, CCDC38, CCDC60, CCDC73, CCDC80, CCDC81, CCNE2, CCNI2, CD160, CD200R1, CD200R1L, CD247, CD37, CD80, CD96, CDC6, CDH4, CDHR2, CDKL4, CDKN3, CEACAM20, CEACAM8, CENPE, CEP76, CERCAM, CFAP184, CFAP97D1, CGA, CGNL1, CHAT, CHD1L, CHMP4C, CHPT1, CHRM5, CHRNG, CHST13, CLEC20A, CLEC3A, CLHC1, CLUL1, CNBD2, CNMD, CNTD1, COL11A1, COL15A1, COL6A6, CPA4, CPA5, CPA6, CPB2, CPLANE2, CPT2, CPXM2, CR1L, CRACR2A, CRB3, CRISP3, CTH, CTHRC1, CTNNA1, CTNNA3, CTSO, CYP11A1, CYP3A4, DCDC2B, DCLRE1C, DDC, DDX20, DEK, DHH, DKKL1, DLK1, DMGDH, DNAAF8, DNAH5, DNAJB13, DNAJB7, DNAJC2, DPPA4, DPYSL3, DRC1, DRC2, DRC3, DRGX, DSCC1, DUSP16, DYDC1, DYDC2, E2F5, EBF1, EBF2, EBF3, ECT2L, EGFL6, EIF2AK4, ELK3, ELN, EMP1, EN1, ENKUR, ENO4, ENPP2, ENTPD1, EPB41L5, ERICH5, ESM1, ESR1, ESR2, ESYT3, ETFBKMT, ETV7, EVX1, EVX2, EYA1, FAAH2, FAM124B, FAM180A, FAM186B, FAM194C, FAM227B, FAM81B, FANCF, FBLIM1, FBP2, FBXL13, FCHSD1, FCRLA, FER1L5, FERMT1, FGF7, FIBCD1, FILIP1L, FKBP14, FLT4, FMO5, FNDC8, FOXA1, FOXL1, FSD2, FTSJ3, FZR1, G6PC1, GABRQ, GABRR1, GABRR3, GALR2, GAREM2, GARIN6, GAS2L2, GCK, GFRAL, GIPR, GJA9, GKAP1, GLIPR1L1, GLIPR1L2, GLRA1, GLS2, GNAS, GNAT2, GNG3, GNPNAT1, GPATCH4, GPR101, GPR87, GPX2, GPX7, GRM6, GSDME, GSS, GUCY2D, GUCY2F, GYG1, HACD4, HADHB, HAT1, HDAC1, HDC, HEATR9, HERC5, HERC6, HEXB, HIGD1B, HIPK4, HOGA1, HOXA3, HOXB2, HOXB3, HOXC4, HOXD13, HOXD3, HRG, HRH4, HS3ST3A1, HS3ST6, HSD11B1, HSD11B2, HSD17B14, HSPB8, HTR2B, HTR2C, HVCN1, IFNLR1, IGDCC4, IGF2BP3, IGSF22, IGSF6, IHO1, IKZF3, IL15RA, IMPACT, IMPG1, INHBB, INSRR, IQCB1, IQCN, IRAK3, ISL1, ITGA11, ITGB4, ITIH2, JCHAIN, KANK4, KCNJ13, KCNQ1, KCP, KDELR3, KIAA1755, KIF20A, KLB, KLHL6, KLK11, KLK12, KLK4, KLK5, KLK6, KLRK1, KNG1, KNL1, KREMEN2, KRT10, KRT12, KRT20, KRT23, KRT39, KRT75, KRT82, KRT84, KRT85, KRTCAP3, LAMA1, LCA5L, LCTL, LDHAL6A, LDHD, LHFPL1, LHX4, LIPE, LIPF, LMOD2, LMOD3, LMX1B, LONP2, LOXL4, LRRC19, LRRC31, LRRC9, LRRD1, LRRIQ3, LRTM1, MAB21L3, MANSC4, MAOA, MAP3K15, MAP4K1, MARCO, MASP1, MASP2, MAST2, MASTL, MC3R, MCMDC2, MCTP2, MED1, MEDAG, MEIOC, METTL21A, MGAM, MINDY1, MKRN2OS, MLPH, MMP3, MMP9, MMS22L, MORN3, MOV10, MPEG1, MPL, MRO, MROH9, MRPL19, MRPS18B, MRPS35, MSMP, MTMR8, MX1, MX2, MXD3, MYBPC1, MYH6, MYLK, MYOT, MYOZ2, N4BP2, N4BP3, NAALAD2, NAPSA, NBEAL2, NCAPD3, NCBP2, NDRG2, NEB, NEMP2, NHEJ1, NIBAN3, NINJ1, NIPAL1, NME8, NMU, NMUR2, NODAL, NOVA1, NPFFR1, NPHS2, NQO2, NR1H4, NR1I2, NR5A2, NSUN7, NTN5, NUBP1, NUDT15, NUP210L, NUP62CL, NUSAP1, NUTM1, NXPE1, OAZ3, ODAD2, ODAD3, ONECUT1, OTC, OTOP1, OTP, OTX1, OVOL3, P2RX3, P2RY11, PARD6G, PARP12, PATL2, PAX5, PAX7, PAX8, PCBD1, PDC, PDCD1LG2, PDE6C, PDK4, PDZD7, PDZD9, PERP, PFN4, PHF19, PHKA1, PIK3CG, PIK3R5, PIK3R6, PIN4, PINLYP, PITX2, PJVK, PKD1L3, PKD2L2, PLA2G10, PLA2G1B, PLA2R1, PLCD1, PLCZ1, PLK4, PNOC, POC1A, POLE2, POLR1E, PON2, PON3, POP5, POU4F2, PP2D1, PPP2R3A, PPP2R3C, PRC1, PRDM6, PRKD2, PRLR, PROX2, PRR11, PRSS48, PRSS54, PSD4, PSMA8, PSMG4, PTCH1, PTGR1, PZP, RAB40C, RAPH1, RARRES1, RASA1, RASEF, RBM44, RBM4B, RFLNA, RFX6, RGS13, RGS18, RHOV, RIBC1, RIMKLB, RLBP1, RNF121, RNF175, RNF207, RNF212B, RNF213, RNF32, RP9, RPH3AL, RRAGB, RS1, RSU1, RYR1, SACK1A, SALL3, SAV1, SAYSD1, SBSPON, SCAND3, SCGN, SCN11A, SCUBE3, SDSL, SERP2, SERPINA10, SERPIND1, SERPINE3, SF3A3, SFRP5, SGK2, SH2D1B, SHISAL2A, SHLD2, SHOC1, SIGLEC15, SIM2, SIX3, SKAP1, SKOR2, SLC10A1, SLC10A4, SLC12A3, SLC13A1, SLC16A12, SLC16A4, SLC17A1, SLC17A3, SLC18A1, SLC18A2, SLC1A7, SLC22A10, SLC22A4, SLC24A5, SLC25A19, SLC25A31, SLC26A11, SLC26A5, SLC26A6, SLC28A1, SLC28A2, SLC2A2, SLC30A8, SLC39A4, SLC3A1, SLC45A2, SLC47A2, SLC4A9, SLC51A, SLC5A7, SLC66A3, SLC67A2, SLC6A4, SLC6A5, SLC9B1, SLIRP, SLURP2, SMC5, SMLR1, SMTNL1, SNAI3, SNAP47, SNX22, SNX31, SPA17, SPATA18, SPATA21, SPATA32, SPATA9, SPG21, SPI1, SPINT1, SPRYD4, SPTBN5, SPTLC3, SRPX2, SRR, SRSF12, SSNA1, STAC, STAP1, STAT5A, STK32C, STK33, STMND1, STMP1, STN1, STPG2, SYCP2, SYDE2, SYNC, SYNE2, SYNE4, SYTL3, SYTL4, TAC4, TACR2, TACR3, TAF5, TAP1, TBX3, TBXA2R, TC2N, TCF7, TEKT3, TERT, TEX10, TEX50, TEX55, TFEC, TFPT, TGFB1, THAP11, THBS1, TIMP3, TIMP4, TJP3, TLDC2, TLR3, TM4SF20, TM6SF1, TMBIM1, TMC4, TMEM120A, TMEM176A, TMEM182, TMEM184C, TMEM204, TMEM213, TMEM255A, TMEM39B, TMEM44, TMEM97, TMPRSS11A, TP53TG5, TPGS2, TPH2, TPMT, TRAF3, TRAF3IP2, TRAF3IP3, TRAIP, TRH, TRIB3, TRIM45, TRIM63, TRMT10B, TRNT1, TSHR, TSPEAR, TSTD3P, TTC23L, TTC4, TUBB1, TUFT1, TULP1, TXNDC8, UBE2E1, UBE2U, UBE3A, UGT3A1, UGT3A2, UPB1, UPK1B, UQCC5, USP44, USP49, VEGFA, VEPH1, VIL1, VIT, VMAC, VPS13A, VSIG10, VSIG10L, VWA5B1, WDR64, WDR87, WDR88, WDR93, WNT2B, WNT4, WNT5B, WT1, WWC2, ZC3H12B, ZC3H8, ZC3HAV1, ZCCHC17, ZDHHC15, ZFAND4, ZFP30, ZKSCAN4, ZMYND12, ZMYND15, ZNF132, ZNF235, ZNF416, ZNF433, ZNF449, ZNF529, ZNF582, ZNF586, ZNF662, ZNF718, ZNF81, ZNF836, ZPBP, ZSCAN23, ZSCAN30

Column: 41467_2022_33140_MOESM5_ESM.xlsx-322320_3_data_set_6842449_rh6lh-NEU_Knn_m6
Caption: segregation, we identified pathways that are differentially weighted in each microglia subtype using gene module**2**  Supplementary Data 2
Genes (787): ABI3BP, ABTB3, ACAN, ACER3, ACTC1, ADAM22, ADAMTS1, ADAMTS18, ADAMTS5, ADAMTSL3, ADARB2, ADCY2, ADCY3, ADGRA3, ADGRG2, ADM, ADRA1A, ADRA1B, AFAP1, AFF1, AGBL1, AGPAT2, AIFM3, AKAIN1, AKAP7, ALDH1A2, ALK, ALOX5, ANAPC10, ANGPT4, ANKFN1, ANKRD44, ANKRD50, ANKRD55, ANKS1A, ANO1, ANO4, ANO6, ANTXR1, ARAP2, AREG, ARHGAP18, ARHGAP20, ARHGAP21, ARHGAP28, ARL6, ARMH4, ARNT2, ARX, ASS1, ATG16L1, ATP2C1, ATP8B1, ATRNL1, AXIN2, AZIN2, B3GAT2, B3GLCT, B4GALT1, BACE2, BACH2, BAIAP2L1, BCAR3, BCL11B, BCL2L11, BCL9, BEND4, BEND7, BLM, BMF, BMP2, BMP3, BMP4, BMP6, BMP7, BMPR1B, BPIFA2, BPIFB4, C12orf75, C1QTNF7, C1orf198, C5orf58, C8orf34, C9orf50, CACHD1, CACNA2D2, CACNA2D3, CADM2, CALB1, CALB2, CARMIL1, CARMIL3, CASK, CASP10, CAST, CBLN4, CC2D2A, CCDC141, CCDC33, CCN2, CCR7, CD302, CDH13, CDH7, CDH9, CDK8, CEMIP, CEP112, CEP83, CFTR, CHDH, CHRFAM7A, CHRNA6, CHRNB3, CHST11, CHST15, CHSY3, CLCN5, CLDN1, CLIP4, CLSTN2, CLVS1, CNTN4, CNTN5, CNTNAP2, CNTNAP4, COL12A1, COL19A1, COL21A1, COL24A1, COL25A1, COL26A1, COL5A2, COL9A1, COLEC10, CORT, CPEB2, CPNE8, CPS1, CRACD, CRADD, CRB1, CREB3L1, CREB3L2, CREB5, CRH, CRHBP, CRISPLD1, CRTAC1, CRYBG1, CSGALNACT1, CSMD1, CSMD3, CTNNA2, CTNNAL1, CTTNBP2, CXCL14, CYB5R2, CYP19A1, CYP1A1, CYP4V2, DAAM1, DAB1, DACH2, DACT1, DAPK1, DCN, DEFB119, DENND2A, DENND2C, DEPDC1, DEUP1, DGKD, DHX58, DKK2, DLX1, DLX2, DLX5, DLX6, DMBX1, DNER, DNMBP, DOCK1, DOCK10, DOCK11, DOK5, DPP6, DPYSL5, DSCAM, DSP, DTNBP1, DYNC2H1, EDA, EDARADD, EEA1, EFCAB11, EGFR, ELAVL2, ELFN1, ELMO1, ELMO2, EMP2, ENOX1, EPHA6, EPHA7, ERAP2, ERBB4, EREG, ERO1B, ETS1, ETV6, EXT1, EYS, F10, F2R, F2RL1, FAH, FAM110C, FAM114A1, FAM124A, FAM135B, FAM184A, FAM222A, FAR2, FAT3, FAT4, FBN3, FBXL7, FCHSD2, FCRL4, FGF10, FGF13, FGL2, FHL2, FIGN, FILIP1, FLNB, FMNL2, FMO1, FMO4, FNDC3A, FOXN2, FRAS1, FREM1, FREM2, FRMD4B, FRMPD1, FSIP2, FSTL5, GAD1, GAD2, GALNT13, GALNT16, GALNT2, GALNTL6, GATA3, GBP5, GCKR, GDF10, GDPD2, GDPD5, GHR, GIPC3, GJD2, GK5, GLB1L3, GLDC, GLDN, GLI2, GLIPR1, GLIPR2, GLIS3, GLRA2, GNAI1, GOLIM4, GPC5, GPR149, GPT2, GRAP2, GRB14, GRHL1, GRIA1, GRIA4, GRIK1, GRIK3, GRIN2A, GRIN3A, GRIP1, GRIP2, GRM5, GRPR, GULP1, GXYLT2, HAPLN1, HCN1, HDIP1, HDX, HECTD2, HECW2, HES7, HHATL, HJURP, HMBOX1, HMSD, HPSE, HPSE2, HS3ST5, HTR3A, HTRA1, HTRA4, HUNK, HYCC1, HYDIN, IBSP, IGF1, IGF2BP2, IGFBP4, IGSF11, IGSF3, IGSF9, IL12RB2, IL17RB, IL1B, IL1RAPL1, IL31RA, ING3, INPP5F, INSYN1, INSYN2A, INSYN2B, IQANK1, IQGAP2, ISM1, ITGA9, ITPKB, ITSN1, JAM2, JHY, KAT2B, KCNAB1, KCND2, KCNIP1, KCNIP2, KCNJ2, KCNJ5, KCNK13, KCNK2, KCNN2, KCNT2, KCTD13, KCTD8, KDR, KIF16B, KIF26B, KIF7, KIRREL1, KIT, KIZ, KLF3, KLF5, KLHL14, KLHL5, KLRG2, KMO, KRT80, L3MBTL4, LAMA3, LAMP5, LANCL1, LANCL3, LAYN, LECT2, LGI1, LGR4, LHFPL3, LHX6, LIMCH1, LIX1, LMO1, LNP1, LPIN2, LRFN5, LRIG3, LRP8, LRRC1, LRRC17, LRRC36, LRRC38, LRRC63, LRRC8B, LRRC8C, LSAMP, LSP1, LTBP1, LUM, LUZP2, LYPD6, LYPD6B, LYST, MADCAM1, MAF, MAFF, MAP3K1, MCC, MCUB, MEPE, MERTK, METAP1D, METAP2, METTL21C, METTL8, MFHAS1, MGAT4C, MID1, MID1IP1, MINAR1, MINAR2, MITF, MMEL1, MORN5, MPP7, MPPED1, MRAP2, MSR1, MTUS2, MUSK, MXRA5, MYB, MYBL1, MYLK3, MYO16, MYO3A, NANP, NAPEPLD, NCKAP5, NCOA3, NDNF, NDRG1, NECAB2, NEDD4, NEDD4L, NFKBIZ, NGF, NHS, NID2, NLGN1, NMBR, NME9, NOS1, NPAS3, NPR3, NR2E1, NR2F2, NRP2, NRSN2, NTM, NTN4, NUF2, NWD2, NYAP2, OCA2, OPHN1, OPN1SW, OPN5, OPRD1, ORC6, OSTN, OTX2, PAIP2B, PALLD, PALS1, PAPPA, PARD3B, PARVA, PAWR, PCDH15, PCDH18, PCDH19, PCDH8, PCSK5, PCSK6, PCTP, PDCD4, PDE4B, PDE7B, PDGFC, PDLIM3, PDS5B, PEX5L, PGR, PHF21B, PHTF1, PHYHIPL, PKHD1L1, PKNOX2, PLAAT4, PLCXD3, PLD5, PLPP1, PLPP4, PLPPR1, PLPPR3, PLPPR5, PLS1, PLS3, PLXDC2, PLXNC1, PNLIPRP2, POLA1, POPDC3, POSTN, POU3F1, PPFIBP1, PPIP5K2, PPP4R4, PRDM1, PRELID2, PREX2, PRKCQ, PRKG2, PRKX, PROKR2, PROM1, PROS1, PROX1, PRRG4, PRRX1, PRTG, PSTPIP2, PTCH2, PTCHD4, PTGER4, PTGFR, PTH2R, PTHLH, PTPN13, PTPRD, PTPRE, PTPRM, PTPRO, PXDC1, PYGO1, QKI, RAB23, RAB27A, RAB27B, RAB38, RAB39A, RAB3C, RAB8B, RALGAPA2, RALYL, RAP1A, RAP1GDS1, RASGRF2, RAVER2, RBMS3, RBPJL, RD3L, RECK, RELN, REPS2, RGMB, RGS10, RGS17, RGS5, RGS6, RGS8, RHOBTB3, RIN3, RLIG1, RND3, RNF144B, RNF150, ROBO1, RPN2, RPS6KA2, RPS6KA6, RRAD, RSPO2, RXFP1, RXFP2, SALL1, SAMD12, SAMD5, SASH1, SAT1, SATB1, SCD5, SCML4, SCN9A, SCUBE1, SDK1, SEC63, SEL1L3, SEMA3C, SEMA5A, SERINC5, SETD3, SEZ6, SGK1, SGMS2, SH2D1A, SH2D4A, SH3D19, SH3RF3, SHC3, SHH, SHISA8, SHISA9, SHISAL2B, SHTN1, SIPA1L1, SIPA1L2, SLAMF7, SLC18B1, SLC1A1, SLC1A3, SLC1A5, SLC22A3, SLC24A3, SLC24A4, SLC25A37, SLC26A4, SLC29A1, SLC2A13, SLC32A1, SLC34A2, SLC35B2, SLC35F2, SLC38A4, SLC38A8, SLC39A11, SLC5A4, SLC6A1, SLC6A2, SLC7A3, SLC8A3, SLC9A2, SLC9A3, SLC9A9, SLCO2A1, SLCO3A1, SLIT2, SLITRK2, SLITRK6, SMAD9, SMAP1, SMC2, SMOC1, SMOC2, SMTN, SMYD3, SNCAIP, SND1, SNTG2, SNX9, SOBP, SORD, SOX6, SP8, SP9, SPACA1, SPATS1, SPATS2L, SPC24, SPOCK3, SPSB4, SPX, SRL, SRPK3, SRPX, SSH2, SST, ST3GAL6, ST6GALNAC2, ST6GALNAC3, ST8SIA4, STARD13, STK26, STK32A, STXBP6, SULF1, SUSD5, SV2C, SYNJ2BP, SYT17, SYTL5, TACR1, TAL1, TCEA3, TCF12, TCF15, TCF3, TCF4, TCF7L1, TCP11L2, TDP1, TDRD9, TENM1, TEX9, TGFB3, TGFBR3, TGIF1, TH, THRB, THSD7A, THSD7B, TIAM2, TIMELESS, TIMP2, TIPE3, TLCD4, TLE2, TLE3, TLK1, TLN2, TMEM131L, TMEM132C, TMEM200C, TMEM260, TMEM47, TMEM71, TMTC2, TMTC4, TMX1, TNFRSF19, TNIK, TNNT1, TNR, TOGARAM2, TOX2, TOX3, TPD52L1, TRDMT1, TRHDE, TRIM24, TRIM55, TRIP10, TRPC3, TRPC4, TRPC5, TRPC6, TRPS1, TSKS, TTC28, TUBGCP4, TXLNB, TXNDC5, UBASH3B, UNC13C, UNC5B, UNC5C, UNCX, UPP1, USP25, USP6NL, VAX1, VIP, VRK1, VSTM2A, VWC2, VWDE, WASF3, WDR86, WIF1, WNT16, WWP1, XKR4, YES1, YJEFN3, ZAR1, ZBTB20, ZCWPW2, ZDHHC14, ZEB1, ZEB2, ZFPM1, ZNF175, ZNF217, ZNF385D, ZNF467, ZNF536, ZNF608, ZNF641, ZNF804B, ZSWIM5

Column: 41467_2022_33140_MOESM5_ESM.xlsx-322320_3_data_set_6842449_rh6lh-NEU_Knn_m7
Caption: segregation, we identified pathways that are differentially weighted in each microglia subtype using gene module**2**  Supplementary Data 2
Genes (750): ABCA2, ABHD14A, ABHD17B, ABRAXAS2, ABT1, ABTB1, ACADM, ACE, ACKR1, ACSL3, ACTR2, ACTR8, ACVR1B, ADCK2, ADGRG1, ADH5, ADIPOR1, ADNP2, ADSS2, AFTPH, AIFM1, AKAP11, AKT1S1, ALAS1, AMFR, ANKLE2, ANP32E, AP2B1, AP2M1, APC2, API5, APIP, APLP1, APLP2, APP, APPL1, ARHGAP5, ARL14EP, ARL4C, ARL6IP5, ARL8B, ARMCX2, ARMCX3, ASB8, ASPHD2, ATL1, ATMIN, ATN1, ATP13A2, ATP1A1, ATP1B1, ATP2A2, ATP2B1, ATP2B2, ATP2B3, ATP6AP2, ATP6V0C, ATP6V1A, ATP6V1C1, ATP6V1G2, ATPAF1, ATXN7L3, B3GNT2, B4GALT2, B4GALT6, BAG5, BASP1, BBS12, BCAP29, BCCIP, BCL10, BCOR, BCORL1, BCS1L, BEX4, BLOC1S2, BLTP1, BLZF1, BNIP3, BOD1L1, BSCL2, BTD, C17orf75, C1D, C1QL3, C2CD2L, C5orf24, CA11, CALM2, CALR, CALY, CAMK2B, CAND1, CANX, CAPRIN1, CASP8AP2, CCDC127, CCDC184, CCDC47, CCDC92, CCKBR, CCPG1, CCSAP, CCT2, CCT6A, CCT8, CD164, CD99L2, CDADC1, CDC34, CDC37L1, CDC50A, CDC5L, CDKN1A, CELSR2, CENPB, CFAP298, CFL2, CHGA, CHGB, CHL1, CHMP1A, CHMP4B, CHPF, CHRD, CHRM1, CHRM3, CHST10, CHSY1, CIAPIN1, CIRSR, CKAP4, CLCN4, CLN6, CLNS1A, CLP1, CLPTM1, CLSTN1, CLSTN3, CLTA, CLTC, CMAS, CMPK1, CMTR2, CNIH1, CNIH4, CPE, CPT1C, CREBL2, CREG1, CREG2, CSDE1, CSPG5, CST6, CTR9, CTSA, CTSB, CTSL, CXADR, CXorf38, CYB561, CYB561D1, CYB5R1, CYBA, DACT3, DAD1, DAGLB, DBP, DCK, DCTN2, DDA1, DDI2, DDN, DDX1, DDX23, DDX24, DDX42, DEGS1, DERL1, DERL2, DGAT2, DGCR2, DGUOK, DHCR24, DHCR7, DHRS13, DIRAS2, DKK3, DLK2, DNAAF2, DNAJB9, DNAJC10, DNAJC16, DNAJC9, DORIP1, DSEL, DUSP14, DUSP8, DYNC1H1, DYNC1LI2, EAF1, EBP, EFNB1, EFR3A, ELOA, ELOVL4, ENC1, ENPP4, ENPP5, ENSA, ENTPD4, EPHX3, EPM2AIP1, ERLEC1, ERP29, ETS2, EXOC3, EXOC8, EXTL2, EXTL3, FADS1, FADS3, FAIM2, FAM178B, FAM220A, FAM221A, FAM3C, FAM53A, FAM53C, FANCE, FBXL3, FBXO3, FBXO31, FBXO34, FBXO5, FBXW7, FEM1B, FMOD, FMR1, FOXG1, FUCA1, FUT9, GABBR1, GABRA1, GABRD, GABRG2, GAL3ST1, GCC2, GDAP1, GDE1, GET1, GGNBP2, GGPS1, GGT7, GIN1, GLOD4, GLRB, GOLT1B, GORASP2, GOSR1, GPAA1, GPBP1, GPC1, GPM6A, GPM6B, GPN3, GPR135, GPR137, GPR22, GPR83, GPRASP1, GPRASP2, GPRIN1, GPRIN3, GRAMD1A, GRIN1, GRINA, GRIPAP1, GUCY1B1, H1-10, HACD3, HAPLN4, HCN3, HDAC2, HECTD1, HERPUD1, HEXIM1, HEY1, HIPK1, HIPK3, HIVEP2, HLF, HMCES, HNMT, HNRNPAB, HNRNPH2, HNRNPM, HP1BP3, HSP90B1, HSPA13, HSPA5, HTD2, HTR2A, HTR5A, HYOU1, IDI1, IFNGR1, IFT74, IGIP, IGSF8, IKBIP, IMMT, ING2, IPO7, IRF2BP2, IRGQ, ITFG1, ITM2A, ITM2B, ITM2C, JADE2, JMJD6, JUN, KBTBD2, KBTBD3, KBTBD6, KCNC1, KCNC3, KCNK12, KCNV1, KDELR2, KDM5A, KDM5C, KHDRBS1, KHSRP, KIAA0232, KIAA2013, KICS2, KIDINS220, KIF1A, KIF3A, KIF5B, KLF9, KLHL12, KLHL23, KLHL26, KLHL42, KLHL9, KPNB1, KRR1, KRTCAP2, L1CAM, LAMP2, LEPROTL1, LGALSL, LGI3, LHFPL4, LIG4, LIN7C, LINGO1, LMAN1, LMAN2, LMBRD2, LMTK2, LNPK, LRFN1, LRFN3, LRP3, LRPAP1, LRRC24, LRRC4, LRRC4C, LRRTM2, LTN1, LYSMD2, M6PR, MACIR, MAL2, MANEA, MAP1A, MAPRE3, MARF1, MBOAT7, MBTPS1, MCFD2, MCHR1, MCUR1, MEAF6, MED4, MEX3C, MFAP3, MFN2, MIMS1, MLEC, MLLT1, MMD, MMGT1, MMUT, MNT, MOAP1, MOB1A, MOCS2, MOSPD1, MPHOSPH10, MPLKIP, MRFAP1L1, MSL3, MSMO1, MTERF3, MTFR1L, MTMR6, MTMR9, MTRF1L, MZT1, NAP1L2, NAP1L3, NARS1, NCAN, NCAPH, NCEH1, NCOA7, NDFIP2, NEXMIF, NGRN, NMD3, NOAZFP, NPEPL1, NPTX1, NPTXR, NPY5R, NR1D1, NR1D2, NR3C1, NRIP1, NRXN2, NSDHL, NSF, NSG2, NUCLEOLIN, NUDCD3, NUDT11, NUDT12, NUDT21, OCIAD1, OCRL, OGFRL1, OLFM1, OPRL1, OS9, OTUD6B, PACSIN1, PAIP1, PAQR7, PARP1, PARP3, PCYOX1, PCYOX1L, PDAP1, PDGFB, PDIA6, PDIK1L, PDRG1, PEG3, PELP1, PER3, PGBD4, PGRMC1, PHF23, PHLPP2, PIANP, PIAS3, PIGK, PIGS, PIGT, PIK3IP1, PIM1, PINK1, PIP4K2B, PJA2, PLAAT5, PLD6, PLXNA1, PNMA2, PNMA3, PNMA8C, POLN, POLR1D, POLR2B, POLR3D, POMGNT1, POU3F2, PPIL1, PPM1G, PPP1R3F, PPT1, PRDM2, PRDM4, PRDX4, PRPF8, PRRT2, PRXL2A, PSAP, PSME3IP1, PSMG2, PTPRN, PURB, PURG, PUS7L, PWP1, QPCT, RAB12, RAB14, RAB18, RAB5A, RABEP1, RALA, RBAK, RBBP5, RBBP7, RBIS, RBM18, RCHY1, RCN2, REEP2, REEP5, REM2, RETREG2, RFXAP, RHBDD2, RIOK2, RIT1, RMDN3, RMI1, RNF103, RNF128, RNF145, RNF146, RNF6, RNMT, RO60, RPAP3, RPP25, RRM2B, RRS1, RTCB, RTN3, RTN4, RTN4RL2, RUSC2, RXYLT1, SACS, SCAMP1, SCAMP5, SCG2, SCG3, SCG5, SCN1A, SCN2A, SCN2B, SCO1, SDC3, SDF2, SEC11C, SEC23A, SEC61A2, SELENOS, SEMA6B, SEMA7A, SERINC1, SERPINI1, SETMAR, SF1, SGPP1, SLC12A5, SLC22A17, SLC25A14, SLC25A46, SLC2A8, SLC30A1, SLC35A2, SLC35E4, SLC35G2, SLC35H1, SLC36A1, SLC39A10, SLC39A14, SLC39A3, SLC39A6, SLC39A7, SLC39A9, SLC45A1, SLC60A1, SLC9A6, SLITRK3, SLITRK4, SLU7, SMAD7, SMARCA5, SMARCD1, SMG8, SNAPC5, SNW1, SNX10, SNX27, SOCS5, SORL1, SORT1, SOSTDC1, SPACA6, SPARCL1, SPESP1, SPRY4, SPRYD3, SPRYD7, SPTLC1, SRP9, SRPRA, SRPRB, SSR1, ST3GAL5, ST8SIA3, STARD3NL, STEAP2, STRIP1, STX6, SUCLG1, SUN2, SUPT16H, SV2A, SYN1, SYNM, SYP, SYS1, SYT1, SYT11, SYT13, SYT4, SYT5, TACC2, TAF5L, TAOK2, TBC1D7, TECR, TEF, TERF2IP, TFIP11, THOC3, THUMPD1, THY1, TIGD1, TIPRL, TM2D1, TM2D3, TM9SF2, TM9SF3, TM9SF4, TMCO1, TMED10, TMED7, TMEM130, TMEM151B, TMEM165, TMEM169, TMEM185B, TMEM201, TMEM205, TMEM243, TMEM25, TMEM255B, TMEM35A, TMEM43, TMEM50A, TMEM59L, TMEM9, TMOD2, TNS4, TOB1, TOMM20, TOPORS, TRMT5, TSFM, TSLIG3A, TSPAN13, TSPAN14, TSPYL4, TSR2, TTBK1, TTC9, TTYH1, TTYH3, TUSC3, TVP23C, TXNDC12, TYRO3, UBAC1, UBE2I, UBE2J1, UBE2M, UBQLN2, UGCG, UNC50, USP1, USP14, USP2, USP22, USP27X, USP33, USP8, VAMP7, VBP1, VCPIP1, VDAC1, VEGFB, VPS11, WASL, WDR45B, WFIKKN2, WRNIP1, WSB2, XK, XPOT, XRCC5, XYLT2, YTHDC1, YY1, ZBED5, ZBED8, ZBTB2, ZBTB34, ZBTB38, ZBTB43, ZDHHC23, ZDHHC6, ZFTRAF1, ZHX1, ZKSCAN2, ZNF181, ZNF212, ZNF22, ZNF260, ZNF267, ZNF311, ZNF484, ZNF518A, ZNF622, ZNF639, ZNF770, ZNF785, ZNF84, ZWINT

Column: 41467_2022_33140_MOESM5_ESM.xlsx-322320_3_data_set_6842449_rh6lh-NEU_Knn_m8
Caption: segregation, we identified pathways that are differentially weighted in each microglia subtype using gene module**2**  Supplementary Data 2
Genes (769): AADAT, AAR2, AASDH, ABCA5, ABCB7, ABCD3, ABHD17C, ACBD6, ACTR6, ACVR2B, ADAM9, ADPGK, AEBP2, AFG2A, AGO1, AGPS, AHCTF1, AKAP3, ALG13, ALG14, ALG5, ALG6, ALKBH3, ALMS1, ANAPC1, ANKRD10, ANKRD12, ANKRD13C, ANO5, AP1AR, AP1G1, AP3S1, AP4E1, AP5M1, APAF1, APH1B, AQR, ARID1A, ARID2, ARK2N, ARL6IP6, ARNT, ASB3, ASCC3, ASNS, ATAD1, ATE1, ATF2, ATF6, ATF7IP, ATG4A, ATM, ATP13A3, ATP6V1D, ATP6V1H, ATPAF2, ATRN, BBS2, BBS4, BBS5, BBX, BCLAF1, BCLAF3, BIRC2, BLTP3B, BORA, BRD10, BRD7, BROX, BRWD3, BUB1B, BUD13, C10orf88, C11orf58, C1GALT1, C2CD5, CACUL1, CALU, CAPN7, CARNMT1, CASD1, CBLL1, CBR4, CCDC126, CCDC28A, CCDC6, CCDC66, CCDC82, CCDC93, CCNG2, CCNJ, CCNL1, CD47, CDC16, CDC25A, CDC7, CDK5RAP2, CENPC, CEP120, CEP135, CEP192, CEP41, CEP43, CEP44, CEP57, CEP68, CEP70, CEP78, CEP95, CEP97, CEPT1, CETN3, CGRRF1, CHD1, CHIC2, CHORDC1, CHUK, CLGN, CLINT1, CLOCK, CMC1, CNNM3, CNOT1, CNOT2, CNOT4, CNOT6, CNOT6L, CNOT7, COG3, COG6, COMMD2, COPB1, COX16, COX18, CPNE3, CPSF2, CPSF6, CREBRF, CRNKL1, CRY1, CSGALNACT2, CSNK1G3, CSNK2A2, CUL1, CUL2, CUL3, CUL4B, CUTC, CYLD, CYP2U1, DBF4, DBR1, DCLRE1A, DCP1B, DCPH1, DCUN1D2, DDX52, DENND6A, DHX15, DHX29, DHX36, DHX9, DICER1, DIS3, DLST, DMTF1, DNA2, DNAJB14, DNAJC13, DOP1A, DPM1, DPP8, DPY19L4, DTWD2, DUSP11, DYRK1A, DZIP1, ECPAS, EDC3, EDEM1, EDEM3, EED, EFCAB7, EGLN1, EIF2AK2, EIF2S1, EIF3H, EIF3M, ELMOD2, ELP2, ELP3, EMC2, EMC3, EMSY, ENO1, ENTPD7, EPB41L3, EPC2, EPRS1, ERMP1, ETAA1, ETNK1, EXOC2, EXOC5, EXOSC9, EXT2, FAM114A2, FAM120A, FAM120B, FAM151B, FAM161A, FAM20B, FAM76B, FAM91A1, FAR1, FARSB, FBH1, FBXL4, FBXO30, FBXO38, FBXW2, FERRY3, FHIP1B, FHIP2A, FIP1L1, FKBP15, FOXO3, FRA10AC1, FUBP1, FXR1, G2E3, G3BP1, GABPA, GALC, GDAP2, GFM1, GFM2, GLMN, GNPDA2, GNPTAB, GNS, GOLGA4, GOLGA5, GOT2, GPALPP1, GPN1, GPR180, GSKIP, GSPT1, GSTA4, GTF2A1, GTF2E1, GTF2E2, GTF2H1, HAUS6, HBP1, HBS1L, HCFC2, HDGFL3, HEATR1, HEATR5B, HEATR6, HELZ, HERC4, HERPUD2, HFM1, HLTF, HMGN3, HMGXB3, HNRNPC, HNRNPD, HNRNPUL1, HSD17B4, HSPA4, HSPA4L, HTATIP2, HUWE1, HYCC2, IARS1, IARS2, IBTK, ICE1, ICE2, IFT43, IMMP1L, INPP4A, INTS10, INTS14, IPMK, ITGB1, IWS1, KAT6A, KATNA1, KCMF1, KCTD3, KDM1A, KDM3A, KDSR, KHDC4, KIAA0753, KLHL20, KLHL28, KPNA3, KPNA4, KPNA5, KRAS, LARP4B, LARS1, LBR, LCA5, LEMD3, LIN54, LPIN1, LRPPRC, LRRCC1, LTA4H, LURAP1L, MACROH2A1, MAD1L1, MAP3K7, MAPDA, MAT2B, MBIP, MCEE, MDM4, ME3, MED14, MED23, METTL14, METTL25, MFN1, MFSD8, MICU3, MIER1, MIER3, MINDY3, MIOS, MKKS, MLH1, MORC2, MRPL3, MRPL39, MRPS27, MRPS6, MRS2, MSH2, MSL2, MTMR1, MTMR2, MTMR7, MTREX, MTRR, MTX2, MXI1, MYEF2, MYH10, NAA15, NAA16, NAA25, NAA30, NAA50, NADK2, NAF1, NAMPT, NAP1L1, NAPB, NARS2, NBAS, NCBP1, NCKAP1, NCOA5, NDC1, NDUFAF5, NDUFS4, NET1, NFU1, NFXL1, NGLY1, NHLRC3, NKTR, NOL10, NOP58, NRDC, NRF1, NSMAF, NUFIP1, NUP133, NUP153, NUP188, NUP205, NUP214, NUP35, NUP54, NUP58, ODR4, OGA, OGT, OMA1, OPA1, ORC2, ORC4, ORC5, OTUD4, PACRGL, PANK1, PAPOLA, PAPOLG, PAPSS1, PAQR3, PARD6B, PARG, PARP11, PAXBP1, PCCB, PCMTD1, PCNX4, PDHX, PEX1, PEX3, PGBD1, PGGT1B, PHF3, PHF6, PHTF2, PIAS2, PIK3C2A, PIK3C3, PIK3CA, PIKFYVE, PIP4P2, PKN2, PLAGL1, PLRG1, PNPT1, POC1B, POC5, POGLUT1, POLK, POLR1B, POLR3B, POMP, POP1, PPM1A, PPP2CA, PPP3CC, PPP4R1, PPP4R2, PPP4R3A, PPP4R3B, PPP6R3, PRDM10, PRKAA2, PRMT3, PRPF39, PRPF40A, PRRC1, PSIP1, PSMD1, PSMD5, PSPC1, PTPDC1, PTPN2, PUM1, PUM2, PWWP2A, PYROXD1, QSER1, QTRT2, RAB11FIP2, RAB21, RAB28, RAB33B, RAD18, RALGAPB, RARS2, RB1, RBBP6, RBL2, RBM28, RBM45, RECQL, RELCH, RESF1, REV1, RFC3, RFWD3, RIC1, RIC3, RIDA, RMND5A, RNF111, RNF141, RNF38, RPP14, RPP30, RPRD1B, RSBN1, RSPH4A, RTCA, RYK, SACM1L, SAMTOR, SAP30L, SART3, SCAF11, SCAF4, SCFD1, SCYL3, SDAD1, SEC22B, SEC23B, SEC23IP, SEC24B, SEC31A, SEC31B, SECISBP2, SEH1L, SEL1L, SELENOI, SENP1, SENP2, SENP5, SERTAD4, SETD5, SFXN1, SGMS1, SH3BGRL2, SHOC2, SHPRH, SIAH1, SKIC3, SLC19A2, SLC25A27, SLC25A28, SLC25A30, SLC25A36, SLC26A2, SLC30A7, SLC30A9, SLC35A1, SLC35A5, SLC35B4, SLC38A1, SLC4A1AP, SLC6A15, SLC9B2, SLF2, SMAD4, SMAD5, SMARCAD1, SMC6, SMG1, SMG7, SNAPC1, SNRNP48, SNX13, SNX16, SOX7, SP1, SP3, SP4, SPAG1, SPDL1, SPIN1, SPOPL, SREK1, SRFBP1, SRP72, SSBP1, STAG2, STAM, STAM2, STK38, STK38L, STK4, STX16, STX17, STX18, STYX, SUCO, SUDS3, SUPT20H, SUPV3L1, SUV39H2, SWT1, SYT14, TAB2, TAB3, TAF15, TAF1B, TAF2, TAF4, TANK, TAPT1, TASOR, TASOR2, TAX1BP1, TBC1D15, TBC1D23, TBC1D30, TBCA, TBPL1, TCAIM, TCERG1, TDRD7, TENT2, TENT4A, TENT4B, TFG, TGS1, THAP2, THOC2, TIA1, TIAL1, TIMMDC1, TMBIM6, TMEM106B, TMEM161B, TMEM209, TMEM245, TMEM267, TMEM67, TMEM68, TMEM87A, TMEM9B, TMF1, TMTC3, TMX3, TMX4, TNKS2, TOGARAM1, TOP1, TOP2B, TOR1AIP1, TP53BP1, TPP2, TRAK2, TRAM1, TRAPPC11, TRAPPC13, TRAPPC8, TRIM25, TRIP12, TRIT1, TRMT11, TRMT13, TRMT1L, TSC1, TSC22D2, TSEN15, TSEN2, TTC13, TTC14, TTC21B, TTC27, TTC5, TUBE1, TUBGCP3, TUT7, TXNDC11, TXNL1, TXNRD3, TYW3, UBA6, UBAP2L, UBE2D1, UBE2Q2, UBFD1, UBN2, UBP1, UBQLN1, UBXN2B, UCHL5, UFL1, UFM1, UGGT1, UHMK1, UHRF2, UPRT, URI1, USO1, USP28, USP38, USP48, USP9X, USPL1, UTP11, UTP15, UTP20, VAPA, VAPB, VDAC2, VEZF1, VIRMA, VPS13C, VPS37A, VPS39, VPS41, VPS50, VPS54, VPS8, VTA1, WAC, WAPL, WDR11, WDR17, WDR3, WDR33, WDR36, WDR37, WDR41, WDR43, WDR75, WDR76, WRN, WTAP, XPA, XPC, XPO1, XPO4, XPO5, XPO7, XRN2, YIPF4, YIPF5, YLPM1, YTHDC2, YTHDF3, ZBTB40, ZBTB44, ZBTB49, ZDHHC17, ZFC3H1, ZFP28, ZMAT3, ZMPSTE24, ZMYM2, ZMYM6, ZMYND11, ZNF14, ZNF207, ZNF214, ZNF23, ZNF248, ZNF280C, ZNF283, ZNF292, ZNF326, ZNF354C, ZNF37A, ZNF384, ZNF410, ZNF420, ZNF451, ZNF507, ZNF540, ZNF546, ZNF558, ZNF592, ZNF596, ZNF614, ZNF624, ZNF644, ZNF655, ZNF658, ZNF782, ZNF800, ZNF829, ZNF879
